Paper: PMC11937860
Gene lists read by software from the paper's tables and supplementary files (Rummagene). Names were converted to human gene symbols, whatever the organism studied; row order is not kept.

Column: OBY-33-788-s001.docx-0-Loci
Genes (42): ADCY5, ANKRD10, ANKRD55, ANKS1A, ATF7IP, CEP68, CPEB4, CSF1, DMRTA2, DNM3, DOK7, EBF1, EYA1, EYA2, FAM13A, INSR, IRS1, ITPR2, KLF14, KLHL18, L3MBTL3, LIPG, LPL, MACF1, MACROD1, MAP2K7, MCC, MEOX2, MSL2, MYO1F, NRBF2, PDGFC, PEPD, PIK3R1, PLA2G6, PPP1R3B, RSPO3, STIMATE-MUSTN1, TNFAIP8, TRIB1, USP37, ZMYND15
